Paper: PMC10326870
Gene lists read by software from the paper's tables and supplementary files (Rummagene). Names were converted to human gene symbols, whatever the organism studied; row order is not kept.

Column: ja3c03614_si_001.pdf-31-C1
Caption: ja3c03614_si_001.pdf
Genes (19): AKAP5 C12orf57 C2 C3 C4A C5 C6 C7 C9 CD82 CKLF FOXRED1 MIEN1 NUCLEOLIN POLR3F POLR3G POLR3H SSNA1 SUPT20H
